Source: Rummagene, which extracts columns of genes from supplementary tables. Genes are given as human symbols even where the study used another organism, and not in the table's order.

Genes (13): ANXA3 CCL7 EGR1 ERRFI1 KRTAP2-4 MMP1 MMP9 NRP1 RNF128 SERPINB2 SRPX STC1 TWF1
Column: v1.xml-Table_1-Gene_name

Paper: PMC3903460
